Paper: PMC11129441
Gene lists read by software from the paper's tables and supplementary files (Rummagene). Names were converted to human gene symbols, whatever the organism studied; row order is not kept.

Column: 12864_2024_10368_MOESM3_ESM.xlsx-Sheet1-Unnamed_2
Genes (794): POLQ KIF4A KRT4 VAV1 DEPP1 MYLIP GLUD2 CHD5 NGEF ZNF879 ZNF367 MCF2 TSHZ2 KIF18B SLFN12 CD40 SLAMF9 PIF1 STC1 E2F8 SHCBP1 ITLN2 RNF144A KCNJ2 NEK2 ATP8A2 PSD2 CDC20 RND3 SV2B ITGAM RARRES1 AKAP12 PLEK2 PRRX2 MCM5 MARCO NRGN ADD2 MYBL2 PKIB ENPP1 DPYSL3 PNPLA7 CFAP45 GNG2 SLC29A1 SOCS1 PCED1B AGBL2 NYAP1 GPR85 CSNK2A3 MAMDC2 KIF20A PLCL1 PKHD1L1 CEP55 C9orf152 DTL PDE2A HRNR PLCL2 BBOX1 H3C8 STEAP1 CYP4X1 GLI2 CFAP54 IL1R1 DLX2 PCDHB13 KRT13 ABCG4 ST6GALNAC3 TMEM74B H2BC10 C1QTNF2 SERPINA3 HSD11B1 BHLHE40 CALML5 EID3 DIP2C SEMA5B ABCA13 SRPX GABRA3 MAOA SOX18 CLPSL2 CENPW B3GALT2 TGFBR3 NOVA2 HS3ST3A1 ANKRD24 ATP6V0A4 C13orf46 POTEF PEG10 TAS2R4 VAX2 NT5DC4 EGR2 KRT81 STAT4 RADIL SH2D2A PPP4R4 GPNMB NR4A1 KIF14 HJURP MATN3 SELENBP1 RYR1 SPRR1A PI3 F2R SLC5A9 ZNF671 NUF2 SLIT1 H2AC16 TRPM6 BUB1 RUNX2 VWA5A ADAMTS17 A2ML1 SCARA3 FSIP1 EGR3 BATF3 LUZP2 SEMA6A PRLR GNB3 TRPV3 CPA4 E2F7 CHST1 DENND2D C8orf88 LYPD6 VEGFD CCDC74B TMEM139 INHBA STAMBPL1 NPTXR ABCA8 IFI44L VLDLR PPP1R3B CD36 RXFP1 HASPIN HSPB3 DLEU7 NPR1 FAM174B PRR11 SPOCD1 FLI1 SERPINA5 NEIL3 NBPF14 CENPI NRIP3 SLC1A1 FSD1 ACSS1 ISLR POFUT4 BNIPL BIRC3 POGLUT3 KLK7 KHDC1L FGFR4 UCHL1 RPS6KA2 GPM6A CYP4B1 ANXA10 MMP13 SLC15A2 CYP4F3 MUC15 UPP1 GJC2 TRPA1 RGS11 FREM2 MT1F MVD HOXB9 THBS1 MSMO1 ITGBL1 NCAPH SLC16A13 FANCD2OS CLEC7A ESCO2 FN3K GPD2 ADAM19 ACP7 B4GALNT1 DNASE1L3 FOXA2 PHYHIP CCDC152 ONECUT2 AMDHD2 DLX6 TCF7L1 CGB8 H2AC19 KNL1 CHRNA7 COL8A2 HSD17B2 S100P RRM2 PDE10A CLCA4 AEBP1 GABRQ TK1 OLFML3 NID1 BUB1B ANLN KRT6B TMIE CKAP2L ACTL8 SLC22A23 SNAP91 CFAP74 LSAMP SCHIP1 IRX5 FBLN5 H2BC14 CCBE1 CDC6 MFAP5 RIMS4 USP54 ALDH3B1 E2F2 DEPDC1B HOXA2 DAPL1 DNAJC12 SAA4 NPTX1 PHYHD1 PPARGC1A DUSP4 GEM SEMA3A LPAR3 HCAR2 CDH16 IFNLR1 CLIC2 EEF1A2 STX11 ZNF253 TRIM71 FGD3 RHOBTB1 DUSP5 KLHL38 MCF2L RPP25 IL1A CDK1 RASSF2 LOC728392 SPC25 THRB SPAG5 SIX1 SEMA3B HMGCS1 KCNN1 VEPH1 IGF2BP3 CCDC74A AURKB PARM1 FIBCD1 GALNT12 ADIRF ALX4 FSTL4 STEAP2 COL13A1 MTARC1 DNAJC22 NMU ARSI PLK4 NRG1 JAM3 MAB21L4 SCD CNTN3 UBE2C KPRP SLC4A8 GBGT1 EIF3CL IGFL1 FOXN1 PRC1 LAMC3 CABCOCO1 FANCD2 TGM5 GADD45B NOSTRIN TRIML2 NELL2 SRPX2 COL2A1 SPMAP2 ST8SIA4 LSP1 ORC6 RASGRF1 EPHA5 CPVL GTSE1 RPL3L CIMAP1A CCDC85A KCNB1 EXTL1 ZNF69 LRTM3 PCLAF SKA1 DYRK1B AADAT RNF17 UBASH3B H1-3 AQP9 STRA6 ELMOD1 N4BP3 SLC2A14 OR7C1 EXO1 IDI1 THSD8 TRPM5 HCAR3 NRARP PGLYRP4 ALDH1A2 LIN7B NOS3 FOXM1 ABO ATP13A4 MFNG ABCG1 DOCK2 TRPV6 GPBAR1 CSMD2 LRRIQ3 PGLYRP3 IGSF9B CAND2 STAC2 AOC1 DEPDC1 TTK ADGRF1 CCNA1 GPR68 P3H3 ADAMTS14 EREG SLC8A1 STEAP4 NBPF10 ZNF506 GPR162 CAMK1G MSLN LIPG C1QL1 KIFC1 COL6A3 RAB37 FAM111B ZNF287 MMP7 GLYATL2 SUSD4 GPC6 PAOX KLKB1 HOXB6 SYNGR3 DMBT1 TRIB1 SLC16A12 FUCA1 ABCA9 OLFM4 SPDYE18 SPC24 SLC38A11 KCNIP3 ALPG SERPINB2 NR4A3 SSPN DZIP1 IFFO1 TUBA3E GADD45G AMIGO2 KLK14 ZNF354C SOD2 CIMIP2C MSH4 HOXA7 CCNB2 MILR1 KANK4 TMEM37 PHF19 C11orf96 SBSN ZNF221 TDRD9 GINS4 IHH CHRND FOSB RSAD2 RGCC ATF3 NLGN1 CALML3 RBM11 HMCN2 PDLIM3 H1-5 HECW2 CYP2S1 PIR MCAM RDM1 CDCA5 ADARB2 IGFBP6 PRDM8 H4C14 KCNJ13 MME ESPL1 GNG7 CDCA3 SULT2B1 ANKFN1 KLHL3 KLHL30 SELL FDPS ZNF736 SEMA6D LDLR PTPRO HBEGF H3C2 H2BC17 HES7 PAG1 ETV1 GAS2L3 IL1B MGAM KALRN SH2D5 ADM CD70 SCN2A SLC43A1 TNFSF14 ACSL5 HES1 PLK1 ZNF222 EPHA3 PRKCG NEDD9 DLGAP5 KRT86 PSCA CCNA2 PXMP4 MTARC2 DDIAS KRT10 COL5A1 FADS1 NUDT1 PCDHB12 MYRFL PLCB2 SLC16A14 RNASEH2A BEX5 OR7A5 ADAMTS6 FSCN1 SPATA46 KCNH8 GARIN4 AREG BLM MYH14 SPRR2D RAB3B BIRC5 ZNF57 SELENOP NWD1 PAK5 ZNF880 MYBL1 BMPER KRT6C KCNJ12 ACSL6 PYGM NT5E NKD1 EDN2 CLDN8 ILDR1 TSPAN15 KIF23 KLK10 CHI3L2 FAM131C ZNF608 VILL RORC CLDN1 KRT85 CYP3A4 KIRREL3 TBR1 PHACTR3 SFTPD MUC19 CDKN3 MUC16 KCNJ11 LAMB4 IQCN SMOC1 AKR1B10 AZGP1 STMN3 ARHGEF6 CACNA1A OLR1 RASGEF1A COL9A2 GABRP AMIGO1 CYP4V2 DMBX1 MUC5B KLRF1 PDZK1IP1 RAPGEF3 GAS1 NCAM1 C3 TMSB15A RTL5 ZNF568 MAGED1 ZNF474 PELI2 CRISP3 FSTL1 CDC45 SAA1 TMEM156 KLK8 IRX6 ATP1A2 CYP4F12 PCDHB11 PRR15L MAP1LC3A UHRF1 RP1L1 TRIM73 FEZ1 RAD51AP1 DSEL PLAAT4 SYT17 TOP2A GPR156 IRX3 VIM CCNB1 FOSL1 KIF15 SERPINB10 NPR3 MDGA1 DCHS1 GPR27 CDH2 H2BC3 FUOM MELK PIEZO2 OSR1 BAALC S100A8 MND1 CCDC33 LMNB1 CCR10 SLC5A5 ASF1B KRT83 NECAB1 CASP14 PADI3 GGH DDIT4 CHST2 MYO1G ST3GAL4 ZNF829 CD7 ZNF569 PCDH9 FLG FCGBP RBM20 NXN KRT16 SYT15 SKA3 PRUNE2 S100A9 CERCAM WNT5B CENPM PTGS2 RINL PAPLN CENPF ALOX5AP CYP27A1 KIF2C CFB NKPD1 CEMP1 NCALD TMPRSS11F PLA2G2A APOB CRYAB HMMR MAOB IGFBP2 PADI2 TENM2 LOXL1 NCOA7 AKR1B15 CNTNAP1 COL22A1 SAA2 GPAT3 GDF7 GLP2R CXCL14 DISP3 CYP1B1 ZNF22 ARSF ZBTB20 PLCE1 BGN LPAR1 ZBED2 GPR3 ATP8B2 PKP1 GCNT3 KLK5 SPATC1 H3C13 LAG3 MAFB AURKA SLC12A5 ANKS6 S100A3 NCAPG TRHDE SLPI TRPM3 PLPPR3 LYPD3 HGFAC ZNF93 TLR1 CAMK4 INSIG1 TERT KLK1 CCND2 ATP6V1B1 SORCS2 ANK2 EYA2 GSDME NDC80 MAP2 GAS7 SV2A PRRT4 CATSPER1 ANXA6 HMCN1 FN1 REEP2 RAB36 VCAN MUC3A ANO1 XG PTGER4 MKI67 CFAP61 GREB1 TXNIP IFNK SCARF2 PCDHB16 LCN2 POC1A TFPI2 CTF1 FGF18 ANOS1 SLFN13 ENTPD3 GNG11 RTN1 CLSPN SLITRK5 CIT SAA2-SAA4 SPEF1 PODXL2 MYO7B TROAP LYLDT1 HPGD FABP4 IQGAP3 CCN2 CASTOR1 NAP1L5 H2BK1

Column: 12864_2024_10368_MOESM4_ESM.xlsx-Sheet1-Unnamed_1
Genes (279): FBLN5 KCNJ12 MAP3K7CL LAMA1 KLF4 AREG SOD2 SV2B SH3TC2 ZNF880 PLA2G4F P2RY6 RADIL ACKR2 NFYB PDK4 ST8SIA1 MME CDH18 ZNF506 ENTPD3 TSHZ2 EDN2 CXCL1 NAT1 RDH16 MMP7 KCNJ2 NR4A1 LCN2 NXN ITPR1 KLHL38 ZNF829 FSTL4 LAMC3 GGT6 PYGM FOSB RDH10 NR4A3 FMN1 CALML5 SPOCK2 NFAM1 TRIM71 GPER1 SERPINB2 OLFML3 APOL3 PAPSS2 NRARP MALL MMP13 HECW2 PRRX2 ALDH8A1 CRABP2 ANKDD1B NECAB1 TCEA3 COL8A2 IRX3 SYTL3 SMOC1 CABP1 NHLH2 ARHGAP26 CREB5 LPAR3 ITGAM TRPC3 SUSD4 PAPPA LZTS1 SLC5A9 ZMYND8 AMIGO1 TAS2R4 PDE1C ALPK3 RARRES1 DUSP4 INPP5D CPA4 ZNF100 PHACTR3 ZNF365 SCRG1 CCSER1 PDCD1LG2 CLDN16 MAMDC2 NLGN1 CNNM1 PIEZO2 NCKAP5 CD82 DENND2D ANKRD35 SPRY4 CCNA1 DAPL1 MYLIP CNTNAP2 PXMP4 CSPG4 GCNT3 AZGP1 NCOA7 RP1 NPTX1 ACTL8 STK39 SIPA1L2 ALDH1A2 ADARB2 SLC6A2 GRHL1 CSNK2A3 SLPI CHI3L2 SAA2-SAA4 ATP8B2 P3H2 AKR1B15 LOC728392 SFMBT2 SV2A KLHL3 CERS4 ABCG1 ENPP1 BAALC TMEM229B ZNF253 EGR3 SPRED1 NEDD9 PPM1H MAP2 FAM174B IL1R1 VWA5A BBOX1 PHLDA1 ACSS1 IRS1 AMPH EFCAB13 PAG1 LAMB4 C9orf152 MARCO CAMK1G EPHA4 NEK10 LIPH KLK8 SEMA6D CILP2 CHRM3 SLFN13 SHC3 RNF157 ARMC12 TNFSF15 SOX9 C3 PTGS2 SAA2 WNT5A SUGCT IFITM10 DUSP5 ROR1 S100P GABRP JPH3 LDLRAD4 TG SEMA5B MUC16 ECM2 LRRN2 IGSF9B E2F2 ZNF396 TNNT2 ANKFN1 SAA1 CHN2 SLC1A1 PAX5 PCBP3 TMPRSS11F KRT4 CD36 MAFB IGFBP3 MUC1 MRAP2 DAW1 ACER2 TIGAR ABCA12 PADI2 ESRRB RPS6KA2 FGF18 EGLN3 ALDH1L1 NKPD1 IFIT2 TMEM100 RAB7B RHOV DLG5 ABCC3 GRHL3 TRIB1 CYP4B1 GPR132 CXCL8 SLC22A23 ZNF93 OSBPL6 ITGA4 GRIK2 PAOX ARRDC4 ADGRF1 SMIM22 BCAM MUC15 C11orf96 ADAMTS14 IL12RB2 ONECUT2 ZNF474 CACNA2D3 PSAT1 PAMR1 KCNIP3 ATF3 CFAP61 PMAIP1 HES1 SERPINB7 EPGN EPSTI1 USP54 NPTXR PLCL1 TNFAIP3 PROS1 COL28A1 GATM FLRT1 C10orf67 THRB FAM13C GPC6 NID1 ZBTB20 BMPER RIMS4 DHX58 SLC6A13 PGCKA1 EPHA5 ADTRP POTEF SLC4A8 SLC38A11 HBEGF NOD2 SERPINA3 ADAMTSL3

Column: 12864_2024_10368_MOESM5_ESM.xlsx-Sheet1-Unnamed_1
Genes (35): NAT1 GRIK2 NR4A3 IRX3 GCNT3 SERPINB2 E2F2 ENPP1 LAMC3 EGR3 CAMK1G PIEZO2 ALPK3 TMEM229B FSTL4 NKPD1 MMP13 RAB7B SMIM22 FAM174B ZNF100 AREG SPRY4 PAMR1 ACSS1 IFITM10 SAA2 ECM2 PPM1H SIPA1L2 CXCL1 FGF18 CYP4B1 LCN2 NLGN1
